Paper: PMC6175026
Gene lists read by software from the paper's tables and supplementary files (Rummagene). Names were converted to human gene symbols, whatever the organism studied; row order is not kept.

Column: bgy097.nxml--Gene_symbol
Caption: histone deacetylation and chromatin remodeling. The selected OGT-interacting epigenetic regulatory proteins are listed in **Table 1**  Detailed results for the focused OGT-interacting proteins involved in PPI analysisCHD2MTA1SUV39H1KDM5AMBD1KAT2AKDM4DFBXW11KDM4BTRIM33NSD3USP15FOXK1USP10ASXL2TET2EHMT1ASXL1PHF2USP7KDM5CSIN3BKMT2ATET3KDM2B
Genes (25): HDAC1, OGT, CHD4, HDAC2, MTA2, BAZ1A, MECP2, PRMT5, RNF2, HCFC1, DMAP1, PRMT1, WDR77, CBX1, STUB1, KAT7, NONO, EED, GATAD2A, BRD2, SMC3, NAT10, CBX5, DDB1, PPP2R1A

Column: bgy097.nxml--Gene_symbol_1
Genes (25): BRD4, PBRM1, RANBP2, DNMT3A, BRD3, PCGF1, CARM1, BMI1, CUL4B, SETD1A, WDR5, KDM1A, MTF2, TRIP12, UBTF, MTA3, CBX2, GATAD2B, SMARCC1, BRD1, BAP1, MBD3, SMC2, DNMT1, KDM2A

Column: bgy097.nxml--Gene_symbol_2
Genes (25): USP10, FBXW11, PHF2, KDM4D, MTA1, CHD2, TET2, MBD1, USP15, SUV39H1, USP7, KDM5C, TET3, SIN3B, EHMT1, TRIM33, KMT2A, KAT2A, KDM4B, ASXL2, FOXK1, KDM2B, NSD3, KDM5A, ASXL1
